Source: Rummagene, which extracts columns of genes from supplementary tables. Genes are given as human symbols even where the study used another organism, and not in the table's order.

Genes (15): APLN, BCAN, CDHR1, CHI3L1, CNDP1, ERBB3, GFAP, LRRC55, MS4A6A, NES, NFASC, SEMA5A, STEAP3, SYNE3, TRIM14
Column: v1.xml-Table_1-Gene

Paper: PMC13803265
